Paper: PMC10975575
Source: Rummagene, which extracts columns of genes from supplementary tables. Genes are given as human symbols even where the study used another organism, and not in the table's order.

Column: pharmaceutics-16-00316.nxml-Table_1-Sample; pharmaceutics-16-00316.nxml-Table_2-Sample; pharmaceutics-16-00316.nxml-Table_3-Sample; pharmaceutics-16-00316.nxml-Table_4-Sample; pharmaceutics-16-00316.nxml-Table_5-Sample
Genes (5): SCN11A NANOGP8 SCN8A SCN10A APP
